Paper: PMC3291334
Gene lists read by software from the paper's tables and supplementary files (Rummagene). Names were converted to human gene symbols, whatever the organism studied; row order is not kept.

Column: v1.xml-Table_3-Gene
Genes (20): LAMB2, SMARCAL1, UMOD, NPHS2, INF2, ACTN4, TRPC6, PLCE1, COQ2, WT1, ITGB4, NPHP1, MYH9, SCARB2, CD2AP, NPHS1, NPHP4, NPHP3, LMX1B, PDSS2
